Paper: PMC7054001 (part 1 of 2)
Gene lists read by software from the paper's tables and supplementary files (Rummagene). Names were converted to human gene symbols, whatever the organism studied; row order is not kept.

Column: elife-52690-supp2.xlsx-GFP_IPA-Results_from_IPA_analysis_on_GFPhigh_vs_GFPlow_bulk_RNAseq_performed_on_FACS_sorted_MAECS_Data_presented_in_Figure_1D
Caption: (bottom) MAEC comparisons. Activation Z-scores and P-values are indicated for each selected factor (see **Supplementary file 2**)  Ingenuity Pathway Analysis results from bulk RNA-seq comparisons of GFPhigh vs. GFPlow and S1pr1 ECKO vs. S1pr1 WT MAECs
Genes (1491): FERMT3, F2R, MAPK7, LIN9, NDN, ASS1, LCOR, AEBP1, SOCS7, ING4, MYZAP, NME1, STK16, LMNB1, BMAL1, PRKCG, AGER, STAR, ZBTB17, GATA1, DICER1, TFR2, RAMP1, MAX, MACROH2A1, SMARCA4, NOG, NPFF, ELOVL5, SRSF6, NACA, TNFSF12, SERPINC1, S1PR2, ICMT, PPARA, IL18, PAX7, ADAMTS5, S100P, MAPKAPK2, CORT, RB1, EGR2, IL3, TFAP2B, NFYC, LEP, SATB1, HOXA10, PTP4A3, ABL1, HDAC1, KCNMA1, PCYT1A, FCGR2A, E2F7, ASXL1, MAP3K14, NOSIP, TERF2IP, SRF, RFX5, NR1H3, ARRB2, VEGFA, GIP, HMGA1, FH, THBS1, STAT5B, PPARGC1B, TOPBP1, FOXC2, ARTN, SCX, ADRA1D, PTAFR, ITGB6, IFRD1, FGF2, MBD3, CTF1, DDX17, HGF, ELF1, DPP4, EIF4G1, LHX2, BARX2, RCE1, LIPE, INHBB, GIPR, ARRB1, ABCB4, KMT2A, CCR1, MED1, SF1, IFNAR1, NOSTRIN, FOXA1, IL7R, CYP2E1, ADAMTS12, PRKAA2, AKR1B1, IRF7, DOCK8, ZEB2, LGALS8, CASZ1, OPRK1, CDK6, ACACB, USF1, LRP6, TFE3, HNRNPA2B1, EOMES, SIAH1, FGF10, IFNLR1, CTH, FOXA2, KLF3, PPP3CA, YBX3, SRSF2, FNDC5, AVP, RETNLB, OSM, RYK, WDFY2, PTGER4, PHF1, FGFR1, STAT4, MRTFA, ACKR3, CCNK, TLX1, TFRC, PTP4A1, BSG, CDKN2A, NR3C2, LIF, NRXN1, ADA, CASP1, GMNN, CCN1, CHFR, SP7, PLA2G4A, USP28, BMPR2, C1GALT1, BCL3, CDC20, EDN1, NUMB, ATF1, KAT2B, FOSL1, ETV1, TGFB3, HOXA13, EDNRA, TSC1, NCOA4, SLC39A4, STUB1, MKNK1, PLAG1, CDX2, RAC1, WT1, DMP1, CTSB, HOXD8, GRN, TRPV4, AREG, MCOLN2, IL17B, TRIM24, MYB, LGALS1, ANGPT1, ALDH1A2, PRKAG3, RHOJ, PRDM1, RET, DAB2IP, SULF1, FGFR2, ZNF24, MTPN, TARBP2, FGF8, MGP, CHUK, FEM1A, PNPLA2, EPHB4, TRIL, PPARGC1A, PTH1R, URI1, RHOA, GSK3B, RARA, RLIM, FGFR3, VTN, ADAM15, SMARCA2, LTF, H2AZ1, GLI2, IGF2BP3, AKT1, PDGFC, IKBKB, GNE, NPC2, TAF4B, PARP2, PRKAR2B, CRHR2, KIF3A, FZD8, NUPR1, MAS1, PIK3CA, IGFBP7, BCL2L1, ACLY, EREG, PHLDA1, NRP2, NR1I3, NOTCH1, LIPG, ASCL1, F2, PBX1, LILRB1, RFX1, MPL, ALOX15B, IGFBP2, FRMD6, TERT, JUN, BMX, ALOX12, CYP4F2, MSX2, TTN, IL10RA, TMPO, SP100, SMARCE1, PCDH11Y, ITGB4, PPARD, RGCC, SOD1, MFAP2, CXCL3, CCNA1, IL36A, SARM1, IRF6, TFDP1, RGS3, TUG1, SCUBE3, B4GALT6, MMP14, PRKCE, ACVR1, SELENOS, PLAUR, TCF7L2, PPIF, CLEC4G, DIO2, FOXL2, RAPGEF1, BMP4, RBX1, ELF2, TET2, PTGER1, HSPA9, SOX3, BARD1, SHC1, HEYL, CDK8, STX2, LRRC8C, BAG1, VAV3, RASSF1, APBB2, YY1, ILK, PLAU, NEDD9, SRSF1, ITGA5, FBXO44, CYP2C8, RORA, ADRB3, CSF2RB, ATP9A, YBX1, E2F3, ADM, PARP1, TNF, DHFR, NTRK2, CCAR1, FZD9, F7, ZEB1, ECSIT, KMT2D, RNF20, NOS3, UCHL3, TLR4, CDK11B, RIPK1, ADGRF5, IRS2, MBD1, NFIB, LCN2, CSF1R, NOTCH2, ROCK1, KPNA2, NANOG, SERPINF1, GPC1, IL1RN, EPO, NFYA, CYP2J2, PIK3C3, MBNL1, AKT2, SDCBP, LY96, HIF1AN, PTPRJ, BCL2, KDM1A, CEBPE, CAPN3, ENG, SPRY1, PER3, PITX2, ITGB1, EBF3, CLDN7, GPS2, TRIB3, TPPP3, HMGA2, SHH, HNRNPK, TNFRSF11B, ZNF423, STAT5A, MTA2, INPP4B, ERP29, KCNE3, MAP3K1, LMX1B, SS18, GDF2, NFATC3, BMP7, PPBP, LDLR, KNG1, STAT3, IRF5, FOXP3, INSIG1, ADAM10, NRP1, TPSG1, EZH2, IGFBP3, LYN, HOXC8, S100A8, COX4I1, DNMT1, FST, KEAP1, FSHR, SP4, TBL1X, EGFR, FUT8, CALR, IL6, KRAS, FAM3B, CLTC, HAS2, ABCA1, ARID2, GNAI3, CCR2, TADA3, TFAP2C, MAP3K7, SGK1, PNPT1, IRF1, KRIT1, LPXN, LRIG1, HTR7, POR, INSIG2, TFAP2A, GRHL2, COL1A2, JAK2, FOSB, RXRB, FFAR1, LTB4R2, TOR1A, FOXF2, GGT1, S1PR3, CCN3, PIK3CG, MAP2K7, STAT6, GNA13, PA2G4, VEGFC, LPAR1, WNT7B, PPP5C, GFAP, BTG2, DCN, SKIL, HCAR2, GNL3L, CD300LD, SREBF2, MAFB, RXFP2, HOXA9, BACH2, UPF2, CHADL, ANLN, SFRP4, APP, HNF1B, TGFB2, PRNP, EXOC7, RLN2, IL11, SIN3B, KIT, EP300, NONO, PTGES, PLA2G1B, FAT1, PTGS2, ALPL, COL9A1, NFAT5, GLIPR2, SMAD3, MTOR, SIAH2, NELFCD, CHEK1, CDK2, SPHK2, SOX4, HEY1, IL4, PTK2, SERPINE1, NDUFA13, GJA1, EED, TRAF6, EGR1, SCAP, CBX4, DOK2, PPP3R1, MEF2A, SYVN1, TLR7, CTNNB1, DNASE2, SUZ12, RBL2, PLA2G6, NFKB1, EZR, ERBB2, FOXO1, THRA, RBL1, AGT, PER1, CHST15, DYRK1A, MIB1, FOLR1, HDAC4, TRIM28, BMP15, PIAS1, HTRA1, PTN, LOX, ELN, PGR, CREM, KITLG, FN1, CCL5, CYP1A1, TIMP3, VWF, IL15, BNIP3L, VGLL3, VEGFD, CDH1, ATP7B, HOXA1, BRD2, SMURF2, LAMC2, CD40, BTC, CXCR4, CNR1, ADAMTS1, IGF2BP1, FRS2, WNT3, DYSF, PKP2, PROS1, DCLK1, SKI, TGFA, BMP1, DDR1, PKD1, SMARCA1, IL1A, SOD2, AR, SMAD7, ADAMTS13, MGAT3, MUC1, PROM1, KLF9, LEPR, TWIST2, DAG1, CCL18, NFYB, PCYT2, C5AR1, MSI2, SCARB2, ALDH1A1, PTPN3, AQP1, SOD3, RUNX1, ESRRB, MAP2K2, CBX3, NKX2-3, POSTN, THAP11, FBXO32, OXT, WWOX, CR1L, CPEB1, TWIST1, BCL6, MEMO1, RPS19, HOXB13, LMNA, TLR9, BAX, TCF3, MAPK14, PTGS1, AHR, BTNL2, SMO, ZFPM1, IKBKE, ERVW-1, NEUROG1, RUNX3, BRMS1, FLI1, AMBP, WNT1, ICAM1, SMOC2, GSK3A, IKBKG, ITGA3, MYOC, CDKN3, ID1, CBX1, ALOX15, MAP2K6, NOTCH4, IL22, HNRNPAB, MECP2, GREM1, POU5F1, FBN1, DDIT3, TGFB1I1, ESR1, CTBP1, IGF1, RALA, PADI4, ERBB3, RCOR1, ACOX1, KDM5B, PEBP1, GNA12, TBX2, HIF3A, CD24, IL37, IDH1, GAS1, MFSD2A, HIRA, AIP, RBM5, S100A9, PRKCZ, NAALADL2, ASXL2, NFATC2, MAPK9, PCBP1, NRG2, NELFB, GLS, SIRT1, EIF2AK3, PRKCSH, MBTD1, PIM1, PRKCD, PLEC, HDAC5, MAPK11, CYP1B1, PGF, MYBL1, MAP2K1, MLX, ZFP36, NBEAL2, IKZF1, ZNF217, XRCC5, MKX, WWTR1, EP400, PURA, CAV3, TNC, MBD2, NFKBIZ, VCAN, FASN, CD5L, FABP4, THBS2, ZHX2, ZBED6, RALBP1, HRAS, CYP19A1, NME2, NRF1, MSC, MAPK1, NR4A3, HTATIP2, KDR, CNOT3, LRPAP1, LATS2, TAC1, OBP2B, CLEC7A, TENM1, CIC, SOX2, UCP1, TGFBR3, MYBPC3, SAV1, PKN1, NREP, MED26, CBL, ZMPSTE24, IL6ST, ARNT2, PROKR1, ABCC1, SP3, WSB1, RETN, ITGA1, POU4F1, GPAT3, CBFB, MAP3K8, NFE2L2, MYH11, SOX1, GATA2, JARID2, ALKBH5, RBP1, ETV5, CLOCK, HOXC6, EEF1A1, SLC9A3, TPM3, PECAM1, HSPB1, MDK, THPO, PRKD1, HTT, CELF1, KRT17, ZNF300, TSC22D3, REST, CDK2AP1, SEMA7A, WASHC1, CEBPZ, SPINT1, BCKDHA, CEACAM1, CYP7A1, PRKAR1A, PRL, TYMS, KLF4, AQP11, SEC63, LTA, FGF1, TGFB1, NRAS, TBP, SUCO, GLI3, ADRB1, ACACA, DGCR8, ETS1, RORC, HSD17B4, CANX, KLF5, S100A11, CSF1, SMPD1, JUP, CASP2, MED13, S100A6, A2M, ADIPOQ, FBLN2, RIPK2, GLI1, SYK, ATF6, HBB, IL9R, RARB, IRF2, EIF4E2, ANXA2, CAPN1, TRPA1, CD14, ATIC, RB1CC1, GTF2I, OSMR, NUCB2, KLF10, MMP1, APOB, GABPA, STING1, ZBTB16, E2F5, GSTA4, CHI3L1, CYP11B2, PURB, ACVRL1, APLN, EFEMP1, PDGFRB, SLC30A7, E2F1, CCN2, SCT, FFAR3, CARM1, CCN5, TBR1, CYBB, CD44, EFNA3, EGR3, ADIPOR2, ARHGAP21, IL7, IGF1R, MIF, CHD4, TEAD1, PRMT5, PTHLH, ATN1, S100A4, STK40, SMC3, FGF16, F2RL1, E2F6, NOTCH3, SLC16A2, ID4, TRDN, PAX3, SMARCD3, ICOS, RHOB, TRAF3IP2, TEAD4, NQO1, SOCS6, INHA, REG3G, ARNT, NOX4, USP18, WNT2, HHEX, EPHX2, ESR2, FGF7, NELFE, HLX, LYL1, ANKRD17, NOX1, AMD1, MMP9, PRPF19, IL2, CALCA, ELOVL2, RGS2, RACK1, LTB4R, GSC, MEF2C, CITED1, EFEMP2, HOXB4, STK3, ELAVL1, KLF11, NPR1, MRTFB, GPD1, KLF6, CDC27, ANXA1, PDZK1, HOXA11, PRKAA1, GPBP1, VHL, CFTR, NOD2, LAMTOR1, HSP90AA1, ADAM17, SHOX, TBL1XR1, KLF16, PSEN1, PLCD4, LEF1, ADRA1A, WTAP, PROK1, RRP1B, MAPK3, RND3, HINT1, TRAF2, LEO1, PROX1, ADORA2B, NGFR, CSF2, ALB, NPAS3, STK11, STAT2, SMARCC1, HOXD3, MAP2K4, HAND1, IL9, PLCE1, CEBPD, RFX2, TOPORS, EBF2, G0S2, ZFHX3, IHH, CSF3, NFKBIA, MEOX2, OGA, SLC13A5, GNB1, MOG, PRAG1, ADCYAP1, NR3C1, SMAD4, TAF4, RETSAT, GNL3, CCL1, TRAF4, NCOR2, CEBPA, NTRK1, GATA4, NDST1, MEDAG, CREBBP, HNF4A, MAP3K5, MST1, ERG, MED28, TBX1, TBX3, NEUROG3, FOXF1, RBPJ, EMX2, EFNA4, MIA, DSP, TGM2, PRKCA, EGF, MARK2, MESP2, CXCR3, SND1, IFNB1, TREM1, BSCL2, LPAR2, SLCO1C1, NR2F1, TNFSF14, AGPAT2, FA2H, IFNA2, ZMYND10, DNMT3A, HAND2, PADI2, MMP2, IGL, PSEN2, MAP3K3, RARG, CXCL2, EPAS1, MOGAT1, ATP8A2, IFI16, ELL, ABCG1, PAX6, EHMT2, THRB, NPSR1, CCL20, QRFP, DDX5, TRPC1, BCL2L11, HIF1A, PRKCI, TP73, DMD, AP2A2, KLK4, HBP1, TGFBR2, CPXM1, SREBF1, UXT, RXRA, INHBA, HNRNPR, TOP2B, MYCN, GNB2, COL4A3, CYB5R4, CKS2, ATXN1, CLCN5, AIF1, GRB10, ATF3, EBF1, SPHK1, CDK4, MUC2, PRKACA, NR2F2, AFF4, PRAME, AGTR2, TNFRSF1A, BRD7, PRKG1, PELP1, LTBR, IRAK3, JUND, PTBP1, PPARG, IL17F, CXCR2, CRTC1, TBX5, PIN1, RNASEH2A, IRS1, ERBB4, MEF2D, TLR3, ZNF281, IL6R, ETS2, RAPGEF4, NT5E, DIABLO, PBRM1, RPSA, OLR1, MICU1, LDB1, EIF4E, CDK9, RELA, PTPRE, TNKS, COL18A1, SIN3A, EGLN1, ITGA9, NLRP3, IFNE, E2F2, LSM1, MAP2, NCOR1, TP53, TRADD, FSHB, STC1, EFNA5, CRYAB, NR4A1, ITGB8, CYP1A2, IGFBP4, VDR, ZNF106, CCR5, JUNB, KLF2, SNAI1, TGFBR1, SPDEF, SPARC, SRD5A1, SIGMAR1, BMP2, ID2, MTA1, ANGPT2, FGFR4, TNFSF11, HOXD4, PLAGL1, LRP1, PRKRA, INS, JAG2, SMAD2, PAK1, PGRMC1, HMOX1, DGAT2, CIP2A, MUC4, TSN, TBXT, RPS6KA5, DUSP1, CEBPB, GADD45A, PTGER2, EFNB1, NFIX, SMARCB1, NEK2, OGT, INSR, SP110, ROBO3, APOE, HOXD10, GAS6, ECM1, PCM1, CCNA2, HR, BRD4, NHLH2, RNF126, EDA, IL24, ARID1A, TXNIP, SERPINB3, IL11RA, PTCH1, JAG1, SRA1, SOX11, PBX3, IL17RA, PSMD10, GDF9, LGALS3, IQGAP2, ADRB2, RBM17, PIK3R1, HDAC3, DLL4, TCF4, HOXA7, ID3, BDNF, ROCK2, CDKN1B, NCOA3, NR1D2, PDE5A, MYRF, KLF15, PLA2G5, MYOD1, SMTNL1, PLA2G2D, ENPP2, ANP32A, TOP2A, PDX1, SLC25A13, RHO, IL13, WDR5, PDPK1, POLR2A, SP1, ZNF521, SULT2B1, KDM3A, NOS2, DBI, IFNL1, MET, ITGB3, HRG, NR1H2, IL25, CBX5, DNAJA3, FOXO3, DACH1, HBEGF, CD36, ACKR2, SLC13A1, STIM1, CREB3L1, WNT5A, RARRES2, USP7, IL1R1, NR4A2, PLK1, CYBA, SPP1, IL21, RPP38, ETV4, NKX3-1, SOX17, FGF19, SNCA, NEK6, TCF21, WNT5B, MYC, TP63, NR1D1, TRPS1, ADRA2B, GRP, MYBL2, APH1A, SNED1, RABL6, EHF, NKX2-5, XDH, SIRT6, GATA6, FOS, B4GALT1, OLFM2, SERPINE2, SMAD1, UCP2, FANCC, APBB1, SGPL1, GNAQ, PTPN11, LRAT, GNA14, ZC3H14, MEN1, SFRP1, TLR5, KDM2B, PTH, MAPK13, PDGFB, CIDEC, TLR2, RIGI, ATF4, GAST, RUNX2, BMP6, GNA15, GP1BA, CDKN1A, SAA1, SPTLC2, SGCB, NRG1, ACSL3, CDH2, BRCA1, CLU, HEY2, MTDH, PMEPA1, IRF4, FBLN5, SLC12A3, RAF1, ADRA1B, NTF4, IL10, TSPAN33, WNT3A, SASH1, SCD, PDLIM2, DKK1, TET3, IFNG, SQSTM1, SIM1, ACE2, TSC2, NFIL3, DNMT3B, FOXM1, IGF2, ACTB, LAMA2, SOX10, IRF3, PPP2CA, PTPN1, SPAG9, SAMSN1, FOXO4, IL5, STAT1, CUX1, DLX4, HCAR1, LRP5, PLAGL2, ELF4, DMRT1, CTSG, LPAR3, LPL, E2F4, COLQ, F10, ANG, CREB1, PROC, PTEN, HOXB3, YAP1, IFNA4, MECOM, ITGAV, CCND1, PF4, SULF2, CCL2, CTNNAL1, PPP1R14B, MESP1, ELP1, CTSK, SOX9, HOXB5, GHRL, POU2F2, NFATC1, NRIP1, PTPN6, PRKN, NCOA2, PDGFRA, NELFA, HDAC9, GATA3, ADAM12, ITGA6, ATP1A2, EIF3E, MYD88, TREX1, TAB1, SRC, FAS, IL33, LPIN1, TBK1, SIX5, EFNA2, ELF3, E2F8, DIO3, RUVBL1, BECN1, SAT1, MSTN, THBD, GABPB1, TNFSF10, CCNC, TIMP1, NKX2-1, DES, ZBTB33, TICAM1, GPER1, BIRC5, HSF1, HIC1, BMPR1B, CNTF, MYOCD, PDCD4, ITGB1BP1, CTR9, CAT, CD38, SPRY2, MAPK8, EWSR1, IL17A, MITF, IBSP, FOSL2, ANKRD13C, CLIP1, ENPP1, TIMP2, SFTPA1, CXCL12, F3, FBXW7, GFPT1, HDAC6, IL1B

Column: elife-52690-supp5.xlsx-aEC1_GSEA-Unnamed_1
Caption: Spns2, Sptlc2, Ugcg, Enpp2, Ormdl3, Degs1, and Sgms2 (Figure 3—figure supplement 4A; see also **Supplementary file 5**)  Tabs include Gene Set Enrichment Analysis (GSEA) results using transcripts enriched in each cluster as inputs.Also included is the complete list of sphingolipid-related genes queried (referred to in Figure 3—figure supplement 4A). The list of transcription factors is limited to those identified as aEC1-enriched and –depleted that also had minimal count thresholds after Pagoda2 filtering during hierarchical differential expression analysis
Genes (373): PPTC7, NPNT, LAMA3, KITLG, RAPGEF1, KCNN4, PODXL, MPZL1, VCAN, NOS1, THRAP3, MT1A, ATOH8, LIMS2, BTG1, JAM2, SLC25A5, CCDC88C, ATP2B1, LRRK2, DYNC1LI2, ENO1, KDR, DAB2IP, PURB, TOX2, DUSP8, ALAS1, GIT1, RCAN1, FMNL3, ID1, PLS3, ARL15, SYNE1, ESAM, UTRN, KALRN, AGRN, JAG2, FAM20C, LITAF, ST6GALNAC2, RMND5A, FRYL, PALLD, PLEKHO1, PTPRR, UNC119B, MT2A, NR4A1, NFKBIA, JAG1, PREX2, TMEM100, CYCS, AKAP13, ST14, PIK3R3, ABCB1, LAP3, TNFRSF12A, LMO1, AFDN, TCF4, PALM, PPP1CB, IER5, PTMA, RHPN2, USHBP1, EGFL8, SEC14L1, SOX18, DUSP26, APOLD1, MEGF9, ZFAND5, FBLN5, TAGLN2, CSF2RB, IGFBP3, MAST4, IGF2, PLTP, PLAA, ST8SIA6, NAV1, CAST, REXO2, CDKN1A, MIDN, ENG, CALM1, CTBP2, ACTG1, TSPAN2, DAP, TOB1, GUCY1A1, AIF1L, GADD45B, PDLIM7, MSN, FRMD4B, GLOD4, DLC1, CABLES2, KLC1, LTA4H, FOS, TMEM204, ATP1B3, RAC1, PLEKHG2, TMEM178A, TXNIP, LAMC1, DUSP3, HAPLN1, KLF2, BCL6B, ST13, CLIC4, AGGF1, DLL4, FBXO7, DKK2, ACVRL1, ETS1, COX5A, DBNDD2, ENAH, RGS2, RASSF3, CYYR1, APBA1, MAPK3, B4GALT4, LGALS3BP, AHSA1, AZIN1, CEACAM1, BEAN1, NIN, RPS6KA3, PRDM16, SYBU, FBN1, ADARB1, EFHD1, UBE2G2, LDHA, TES, MALL, H2BC21, MAP3K6, MYO1E, TRPV4, SOX17, PAK1IP1, RAP1GDS1, MAP4, H2BC14, PRNP, CA7, CD59, RFLNB, JUP, PMP22, MEF2C, RIN3, THSD1, RALGAPA1, CLIC1, PDE2A, S100A16, ALPL, CLDN5, H2BC3, RASGRP3, CYTH3, EMP1, CRIP2, EPAS1, PDLIM1, RIPOR1, NOG, EFR3B, MARCKS, SIGIRR, KIF26B, MAP4K3, NEBL, LMNA, SWAP70, FYN, PAPSS2, FUT8, GSTO1, LRCH1, CKB, MCC, AVPI1, NAA15, POMGNT1, ADRB2, OSBPL9, NR4A2, CFL1, PDCD6IP, EPS8L2, RAPGEF4, FLT1, BAIAP2, SNX3, IRAG2, GNAI2, ITGA6, DIAPH1, PHF20L1, PCNA, GIMAP6, RAP1A, RASGRP2, PLEC, ADAM15, PGF, GUCY1B1, PEAK1, ABCC4, RASIP1, SCARA3, MYO10, NHERF2, SLC6A6, SERPINF1, RAN, CDK19, PLEKHG5, MCAM, CLSTN1, ACTB, MAT2A, NEDD9, IRAK2, WDR1, COL18A1, MAPRE1, VANGL1, LMO7, CCND2, TPPP3, CFDP1, ETS2, FGFR3, RGS10, MGLL, SERTAD1, MRPS6, ARHGEF10L, HBEGF, FGD5, UCP2, PDGFB, SOCS5, FAM110D, PTPRM, LAMB1, ORMDL3, SAT1, ARPC2, BAG3, GNB1, DUSP1, PRSS23, GIT2, LAMA5, CD81, DNAJA1, AKAP12, IL2RG, HNRNPK, CNTLN, ZCCHC14, BTG2, SNRK, SIN3B, CALD1, PLXND1, IRF2BPL, ATP13A3, ARF4, PPP1R9B, S100A4, TMEM88, FLT4, SHROOM4, TSPAN13, CENPT, CX3CL1, KIF5B, ANKRD40, PLK2, LGALS3, GADD45G, TIMP3, RASD1, FAM171A1, UNC45B, PI16, GAP43, COL8A1, HSPB1, HSPA8, ATOX1, SEMA3G, TSC22D1, TMOD3, SERPINI1, FABP4, STMN2, PLCG1, ATP2A2, PFKP, RFTN1, BCL2L1, RHOA, LDB2, HEY1, RAP1B, PICALM, AMD1, NR3C1, CRISPLD1, CAPG, PRAG1, PLSCR1, SEMA6D, HNRNPF, CALM2, ADAMTS1, ITPKB, YWHAH, SLC48A1, ENTPD1, EBF1, PTP4A3, KRAS, NUMB, MMP15, MICALL2, DDIT4, ARHGAP23, SH3PXD2A, DEPP1, UACA, S1PR1, VEGFC, KLF4, SHE, SMARCA2, ROBO4, CRIP1, SPARCL1, IER2, ABR, C1QTNF9, GPD2, STIP1, RHOC, LAPTM5, FAT4

Column: elife-52690-supp5.xlsx-aEC2_GSEA-Unnamed_1
Genes (1410): CCDC6, TNFAIP1, MYO5A, CKAP5, SBNO1, TRIM2, TAOK1, PIK3R1, COL5A2, VPS13D, ARRDC4, MACF1, HNRNPH2, MGAT4B, LUC7L3, LASP1, LPP, ANKRA2, CHD2, DENND4A, LIMS1, ADD1, ZEB1, RBMS1, TTC28, DHRS3, RPS3, ANXA1, RAI14, AHNAK2, TSG101, AKT1, ACOT7, HTATSF1, ELF2, ITGBL1, SCAF11, IGSF3, ABCA1, TMEM123, PES1, PPP2R5C, DDX6, SMC1A, KCNT2, ZMYND11, CUL3, PDGFD, PHACTR1, GGNBP2, TLE3, EEF1A1, FAM114A1, FURIN, LAMC1, NUAK1, IP6K1, SHROOM3, LIFR, TANC1, CFH, RPS6KB1, UBN2, FAM168B, AGPS, GAB1, AGFG1, RBM39, CAVIN1, ANKRD17, NFAT5, ITGA1, ANXA6, ATF7IP, BIRC6, NCOR2, SFXN1, ROCK1, FHIP2A, CAT, CA8, YWHAE, SVIL, ATP6V0D2, BMPR1A, TRAF6, CYP2D6, ARHGAP29, TSPYL1, HNRNPF, SOX5, ERG, SMAD4, RIF1, EPRS1, TFE3, USP4, FAS, RGP1, ACAP2, BACE1, ETF1, SSR1, HSD17B10, WDR43, GOLGA3, RMND5A, EIF6, LTBP3, EEF1B2, PTPN14, YWHAZ, VARS1, IFI35, TSPAN5, BMPR2, AP1S1, SPEN, PEF1, HSDL1, TRAM1, LIMD2, ACTR1B, ESD, PLA2G4A, RNF213, ROCK2, PHC2, SORBS1, SMURF1, CCNL2, SOX17, IFIT3, NOL8, TM7SF3, PRPF38B, UGCG, DICER1, CLK4, BAZ1B, FAM120A, CCNT1, NACC2, LRRC59, INO80, PHLDB1, GATAD2A, TMEM176B, RB1CC1, ARHGEF7, CRIM1, BPGM, MEIS2, PPFIBP1, PITPNM1, SEC16A, EIF4A2, SNX13, SNX9, ITGA3, SNED1, LIPA, SF3B2, MAN2A1, IL13RA1, PXDN, CDH13, PLAUR, LAMB1, CDH5, MAEA, NES, CTDNEP1, APEH, STARD4, VCAM1, DDAH1, MSN, PLSCR3, SNRPB2, OXR1, EP400, RBMS3, IGF2R, ZDHHC5, PRDX3, TCEAL9, ARHGAP5, TLN1, PLXNA2, GM2A, PARP12, EMCN, BACE2, GRK2, ARL6IP1, FRMD6, RAB3GAP1, SCAPER, RPS6KA2, MYCBP2, R3HDM1, ILF3, PUM2, RNF20, INTS3, OSTC, AKAP9, AAK1, PNISR, CHD8, WDR75, ARHGAP21, RPL6, ARSA, TINAGL1, MICAL3, IMPDH2, MTMR3, PLK2, PDXK, BDP1, CNOT6L, SENP2, LRG1, DCHS1, CCND1, TARDBP, CYP4B1, MIA3, ZC3H13, DRG1, FAM171A1, ESYT2, NEMF, MIER1, PARP3, BAG6, ARFGEF1, HNRNPA3, EPHB4, TRIM27, GTPBP2, VKORC1L1, ANP32B, NKTR, DDX1, SLC35E4, SETD7, NSD2, TOGARAM1, WWC2, PPP3CB, SAE1, GPD2, HERC1, CYFIP1, SMAD7, SNX24, ATRNL1, PSEN2, NUCKS1, LTBP4, RNF103, PARP14, PICALM, SHPRH, PIM3, RBM27, THBS1, TRAPPC8, PCNX3, EFNA5, LGMN, WSB2, TKT, F8, FAF2, PITPNA, GLG1, UBE2H, UBE2Z, CTDSP2, AFF4, JMJD1C, TIMP2, CREB1, SERPING1, CCDC25, SLC25A36, SRSF6, SAMHD1, TRIO, CCDC80, SIRPA, KLHL9, PHIP, CDCA4, ZNF521, HSPA8, CAPZA2, ANKRD46, CBX5, ID2, TARS1, MYH10, GBP3, FNBP4, DDX27, ANKHD1, KDM2A, STK11, CPSF2, SMARCC2, IK, SETDB1, PDE4B, SPNS2, WWP1, RAD54L2, GNL3, AP2A2, GXYLT2, KHSRP, CDK4, ZFAND6, DDX17, CLINT1, RCC2, LIMCH1, OTOGL, NIPSNAP1, HSPB8, TRRAP, LRRC8C, PTMA, PBRM1, BOK, SAMD4B, LARP4, ZC3H15, FBLIM1, NFIB, COL1A2, MYLIP, ANKRD11, ABCC1, MPP1, RPS18, FAM174B, PLXDC2, NSA2, ZC3H7A, NTS, SLCO3A1, ARHGAP1, DOCK4, BCR, HLA-DRB1, FBXL3, NICN1, CLASP1, NDST2, ATP6V1A, HNRNPA0, TCERG1, PPFIA1, ERBIN, PXK, PRDX4, ZBTB38, ATP5MC3, ST6GAL1, PDE4A, DYNC1H1, PTPRM, ATP8B1, QSER1, PLEKHA5, NECTIN1, NHSL2, TSHZ2, CKAP4, MRTO4, EIF3A, KDR, VCL, LARP1, TAP2, ARMCX4, ATXN1, DENND5B, YTHDF3, FN1, CLTC, SLC16A2, SNAP23, TGFB1I1, NUCLEOLIN, TXNL1, ZDHHC17, KDM5A, ANKRD50, RPL3, SRSF1, EEF1G, NCOA6, ZBTB20, LMO4, FBXL5, NEK9, MAPRE1, TRIM8, PBXIP1, VMP1, PSMD4, CLDND1, GBP7, TRIM28, CAND1, RALGAPA2, APOE, SLMAP, ZNFX1, VDAC1, SERP1, KIF1B, NCOR1, PHLDB2, TXNDC5, POM121, HELZ, DKC1, ATRX, AGGF1, RUVBL2, EPHX2, STX5, DYNC1LI1, EMB, PSMC1, CCT4, TIRAP, LSM14A, GATAD2B, ATF6, PRR12, CDC40, MAN2B2, SLC38A10, FOXJ2, SMARCA5, MOSPD2, GULP1, CANX, RCOR3, RPL23, OLA1, PTPN12, ANTXR1, PHACTR2, DDX21, HDAC3, NAA50, RPS2, INF2, CLOCK, BCLAF1, MYBBP1A, PDGFRB, CSNK2A1, NUP214, BAZ2A, HLA-DMB, FAM114A2, PLXNA4, SNAPIN, PPP1R15B, ARRB1, DCN, DYRK1A, BRD4, TPR, NRDC, MMS19, SELENON, B4GALT1, TNRC6B, MTA1, RSL1D1, NAP1L1, THOC2, SMARCA4, ASH1L, DIAPH1, ENDOD1, OSMR, SAMD9L, LPAR1, PURB, SNRNP70, FSTL1, SEC63, ATF6B, MBNL2, STT3B, UGP2, KANK1, SRSF3, PSMD1, HNRNPUL2, USP24, C6orf62, HEATR5A, NSD1, PHACTR4, C1QBP, HNRNPC, ZBTB1, EIF4EBP1, CDC42BPA, YTHDC1, KPNB1, UBA3, MED17, HSPE1, INSIG2, ZFP36L2, TRIM56, ENPP2, DOP1A, WDR1, CABIN1, COLEC12, SAFB, PANK4, RIN1, PCMTD1, CCT2, MGAT4A, SEC31A, GCNT1, DNAJC3, CTTN, WDTC1, RAB8A, PRKAR2A, GNL1, ULK1, NONO, GANAB, FBXO11, EFNA1, EP300, NPEPPS, HOOK3, CCT7, ACIN1, PTK2B, FKBP15, FRYL, SMC6, U2SURP, STARD9, MTDH, SCOC, IDE, USP34, ABLIM1, N4BP2L2, GNGT2, RARS1, FMR1, ITSN2, BCAT2, DTX3L, CD38, COPB2, FBRS, PDCL, SLU7, SLC25A24, CHORDC1, RNF4, PURA, MGST1, NHSL1, SLC30A4, SDCBP2, UGGT1, OXCT1, SRSF10, TTC9, YPEL2, PTEN, PPP3CA, RALA, SF3A3, TMEM43, CRK, TYRO3, DOP1B, SENP1, PPM1G, N4BP1, SASH1, SLF2, MPRIP, RAB22A, SEC22B, PRRC2A, IVNS1ABP, CC2D2A, OAT, CSF1, SMG1, XRN1, AMOTL2, PTPN23, FKBP1A, XAB2, PARP8, DEK, ASXL2, CRELD1, VPS29, MCC, TGFA, EIF3B, DHX36, SPINT2, ACBD6, KLHL24, HP1BP3, SHANK3, TRAF3, KCMF1, RBPJ, FRMD4A, TMEM131, MTHFR, BRD3, BRD2, DMWD, STX12, UBR5, NBEAL1, SFRP1, F2R, UTP20, POLE3, KLHL6, CSNK1E, SMAD1, COPB1, CD63, MYC, KRT18, JAK1, NLRC5, EPN2, SBF1, NUMA1, SMARCA2, CD44, RSPRY1, IBTK, PTCH1, CAPNS1, CYLD, FAM168A, SMOC1, NFIX, LRP6, BFAR, CEP85, RDX, KLHL2, BRD1, RANGAP1, BPNT2, SERTAD4, ECM1, CPSF6, PEPD, RBM6, WDR82, GPC6, MYO9B, LNPEP, ATP2B4, IGF1R, WDFY3, CHIC2, TRIM41, YWHAG, EIF1B, SKIL, ZWINT, EZH1, ZMYND15, CSNK1A1, UBXN4, FLOT1, PIK3C2A, TRAFD1, PNN, B3GALNT1, NOP58, STXBP5, KIDINS220, ADSS2, NPR2, ZFTRAF1, TM4SF1, CCDC107, TNRC18, UBE2R2, NAV1, F2RL1, PPA1, MZT1, BST2, LGALS1, BPTF, YAP1, EXOC2, SYNPO2, CADPS2, TRIM44, FLNA, TGFBR3, C1orf115, MINDY2, TRIP6, GNAQ, DARS1, CNN2, ADAM9, NISCH, RABGGTB, SMURF2, CAMK2D, NOD1, LCN2, CDC42BPB, SNRK, ZNF281, PHAX, BAG3, ARMCX1, RAB8B, RRAS2, BRAF, RICTOR, GPM6A, MARK2, NRBP2, NOMO1, CREBBP, RORA, STAT1, CHCHD3, CXCL12, DLD, RNF216, VBP1, NOL12, ITPKB, TTC1, SMAD5, SYNE2, KLF6, ASXL1, CCAR1, CTNNAL1, LTBP2, HSPA4L, CPNE2, ZC3HAV1, HERC2, CSNK1D, IAH1, BAZ2B, PJA2, SMG6, TBL1XR1, PSMG2, SNX6, IFNGR1, PPL, TACC1, PPM1L, FOXC1, RANBP9, TOR1B, NFE2L1, TGFBR1, PAK2, MYO6, CRKL, TSN, RYK, HS6ST1, THSD7A, RBBP7, ZKSCAN1, LITAF, HUWE1, CRAMP1, NF1, RRAGC, PPP2R5E, PPM1A, BMP4, ITPR3, NUP153, CNOT6, P4HA1, SPPL3, TMEM127, TAB2, XRN2, DUSP11, PKP4, PRUNE2, RER1, DDX42, SNRNP200, PTPN11, NIPBL, TUT7, PTPN1, FASN, KIF5B, SMC3, TRIM3, NUPR1, SRPK1, NOP14, PPP6R3, MATR3, PPP1R13B, SMAD6, SCARB2, SERPINB6, KDM6A, SELENOT, CCDC88A, TSPAN12, MAN2A2, SLC4A7, COL5A1, PTGES3, PABPC1, LAMA4, SSH2, SLC7A1, PA2G4, SERBP1, FAR1, VEZF1, CTSZ, STAG2, EIF1AX, GALNT1, ANP32A, SET, SNX5, COL8A1, CLCN3, SMC4, ARID2, ZMIZ2, RACK1, AIDA, FAM135A, CERT1, RALGAPA1, PKN2, TUBB2A, FNDC3B, CCNT2, UBA7, PIK3CA, VIM, IQGAP1, HSD17B12, RANBP2, CXCL16, NEDD4, HLA-DQB1, BOP1, CX3CL1, KIF1C, RAPGEF6, USP15, NRP1, PON3, HCFC1, G3BP1, GATA3, SEMA6D, UBE4B, TRIP12, TCF4, FNBP1, TJP2, SKI, PMEPA1, DDX24, EFNB2, ATP10D, TMOD2, ARIH1, CCT3, CTCF, TRAP1, PLRG1, RNF19A, COL4A1, ARHGAP23, MGA, TRIAP1, ZHX2, UBN1, HNRNPH1, ZNF646, SELENOP, ITPRIPL2, VEGFB, MAP2K4, GJA4, CD74, ZZZ3, MAPKAPK2, ARID4A, WWTR1, TEAD1, ZNF704, XPO1, SBF2, QSOX1, CASP12, TLK1, DNAJC5, CSRP2, TOP2B, EIF3E, SEH1L, TBX1, MTX2, ZMIZ1, FZR1, BIRC2, TMEM70, BLCAP, PEAK1, ARIH2, FUNDC2, PRKD3, DSTN, ATP2A2, SNX33, ASAP1, SLC26A2, WDR33, AMOTL1, ESF1, LTBP1, GOLGA4, DCTN4, MARK3, GNB4, ATP8B2, EDEM1, PVR, UACA, GAB2, EXOSC10, EDEM2, ARHGEF12, RAMAC, PRDM2, WSB1, NRAS, COL18A1, CGGBP1, STAT2, MEGF8, AP3D1, CHMP2B, TLR2, ACTB, CAPN2, UCK2, EAF1, PRRC2B, MAP1B, LRATD2, LYSMD2, MTF1, USP7, MORC3, MAP3K3, TRIM33, CIZ1, WBP11, MFN1, CLCN4, COL4A2, IL6ST, RBM28, ARHGEF40, ACTA2, PRRC2C, HSP90AB1, DHX15, APPBP2, CSNK1G2, TRPM7, STK10, YEATS2, PGM5, AFTPH, OGDH, PDGFB, TBL1X, HSP90AA1, TNPO1, CHD4, ICAM1, POLR3C, NUS1, PDS5B, NUB1, FAM8A1, GRAMD4, KLF10, FOXO1, HLA-DQA1, TNKS2, LRRFIP1, TNFRSF12A, CHRNB1, SRSF7, ANGPTL4, PDZD8, MERTK, DDX39B, MED13L, FOXN3, RAB6A, APPL1, SELE, ARFGAP1, RTN4, PCDH7, ANAPC1, SREBF1, DEGS1, NARS1, PDZD2, SPAG9, NFKB1, TXLNA, CHD6, HSPA9, NPM1, CNOT1, EIF4G1, PKD2, MAN1A2, ANP32E, NCKAP1, WDR26, FMO2, PEAR1, IWS1, SF3B1, PCM1, SRRM1, FRG1, SERPINB9, TAP1, OSBPL5, MAP4K4, UBTF, DAPK1, EIF3L, RAB12, EDN1, CD93, RBM17, PPP1R12A, ANKFY1, CNOT12, SMO, RAD21, PTPRA, CEBPZ, RPS15, TMSB10, SPG21, MCAM, STAT3, HSPA5, IRF2BPL, DENND5A, MAFK, PROCR, NRIP1, MBTD1, ARID4B, HDLBP, IPO4, ATP9B, TOR1AIP1, OSBP, OAF, DIAPH2, PLS3, TCF7L1, PPIG, NAB1, MAPK9, VASP, BMP6, SLC30A5, MYH9, GABARAPL1, NSD3, CBFB, HJURP, SDC4, DVL1, EIF3F, FAF1, ERCC3, NHP2, NCOA3, SRRM2, STAG1, DST, UBR3, NOLC1, EPB41, SFT2D2, MLLT6, COL23A1, ZNF292, CS, ETV6, AQP1, PHF20L1, LYVE1, GOLIM4, AUTS2, RNF145, M6PR, RAVER1, GOLGB1, UBA2, TAF1, NT5E, PDIA3, FLNB, HECTD1, MNAT1, CAPRIN1, HEY2, UBA1, CCT5, GBP2, CDK7, DDA1, CEP97, LPGAT1, SGMS2, SLTM, NSUN2, ARFGAP3, PDS5A, SSH1, GRK5, SMAD3, CCT6A, ANXA5, LY75, RRN3, NCK2, TRPC4AP, ZCCHC14, SORBS2, HNRNPM, TTC3, TFG, AFAP1, RBBP6, SLC12A2, CELSR1, CPE, CACYBP, AP2B1, ATF1, EIF4B, HNRNPD, SEC24A, TUBA1C, HDGF, IGFBP4, APC, UBE2J1, VPS26C, PIAS2, ZKSCAN3, TRMT1L, SECISBP2L, HIPK3, LHFPL6, RBM25, CBX1, EIF2A, DHX30, ZFHX3, SERPINE1, COL14A1, TRIM35, PITRM1, FLNC, GLS, UBE3A, FOXO3, EXOC3L4, RPLP0, ENC1, AHCYL1, QKI, PRKCSH, MBD2, GAPVD1, CCN2, WNK1, EPS8, BLTP3B, ZZEF1, MSRB3, AKAP11, ZNRF1, NTN4, TMTC2, TRMT1, RRBP1, ST3GAL2, EFEMP1, RPS8, USP25, TPM1, SF1, ARID5B, PLAGL1, POLR1C, USP22, UNC13D, XPO6, MGAT2, EFR3A, UBE2Q1, ACTR3, CREB3L2, SREBF2, TAGLN, PPP1R8, RC3H2, TARS2, MAT2A, PPP2R3A, NCLN, APP, DAAM1, SHARPIN, STRN3, TRIP11, SFPQ, RIOK3, RPSA, RFC1, HMGN1, ANKLE2, PTP4A2, WDR44, NOTCH2, AEBP1, FUBP1, MRTFB, NBR1, ATXN7L3B, DNAJC13, ZMPSTE24, CBFA2T3, SSRP1, UBR4, SOAT1, NUDT4, TTC14, TBCC, NFX1, GFOD1, METAP2, PRKCH, SLK, PCYOX1L, FEZ2, ST13, HIP1R, TJP1, ATP7A, RASA3, MRPL12, PARP4, TAF12, ARHGAP31, RC3H1, TMX1, RAD50, MAPK14, SENP6, HIVEP1, CLPTM1L, HSPA4, SESTD1, PALLD, BMP1, GLYR1, ARID1A, COQ10B, STAT5B, CTNND1, SSBP3, GLUD1, ZNRF2, PFKP, XPR1, SETD2, MYSM1, CELF1, DDB1, RCOR1, ANKH, PDCD6IP, USO1, KTN1, ST3GAL1, SF3B3, MAN1C1, MAML2, SHC1, PKHD1L1, ARF3, HNRNPR, FMO1, ASCC3, ZDHHC20, RALGDS, SELENOI, HSPD1, SELP, PACS2, MRPL24, KIF13A, SP1, PTPRK, CTPS1, OTUD4, TXNDC9, NFATC1, LMAN1, PDIA6, PDE3A, RERE, GPAA1, TM9SF3, PRPF40A, ITGB5, CMTM3, DIDO1, AP3B1, SMAP2, MECP2, EIF3C, ZCCHC24, ZNF148, STXBP2, PUM1, EIF5, TPI1, MYOF, EIF5B, BRWD1, LMNA, EIF3H, PLSCR2, GOLGA7, SETD5, THAP12, SPIN1, RPL4, FAM43A, NMT2, DPYSL3
